Paper: PMC5940121 (part 2 of 2)
Source: Rummagene, which extracts columns of genes from supplementary tables. Genes are given as human symbols even where the study used another organism, and not in the table's order.

Column: aging-10-101421-s002.xlsx-Table_1b_pS_vs_pE_Signf_data-Unnamed_10; aging-10-101421-s002.xlsx-Table_1b_pS_vs_pE_Signf_data-Unnamed_11
Caption: in these cells, 8.5% (2,023) showed significant up- or down-regulation (5% false discovery rate) (**Suppl. Table S1a,b**)
Genes (65): SFRP4, DSP, TDRD9, EREG, DGKI, ATP10A, OLFM4, MGP, MYBL1, SYTL5, VANGL2, SERPINB2, RGS7BP, DEPP1, ST8SIA2, CDH6, GDF7, LDOC1, NDNF, TRPA1, ITGA8, PGM5, BEX1, SERPINB7, SLC40A1, CORIN, CD36, SLC7A2, CHRNA1, GPAT2, COXFA4L2, LRRN1, BMF, STMN2, ASB5, GBP2, HAS2, PLCXD3, CLSTN2, ADH1B, NTRK2, ADAMTS15, ASTN1, VAT1L, CHI3L1, ERP27, TLL1, PTGS2, RASIP1, APOL1, L1CAM, FMO1, PITX2, IGF2, VIT, AGT, ACAN, PDE3A, SPATA31A1, VAX1, KCNJ3, CYTL1, ZNF804A, MEDAG, GRIK1

Column: aging-10-101421-s002.xlsx-1c_Overlap_with_DNA_repair_gene-Unnamed_0; aging-10-101421-s002.xlsx-1c_Overlap_with_DNA_repair_gene-Unnamed_1
Caption: in these cells, 8.5% (2,023) showed significant up- or down-regulation (5% false discovery rate) (**Suppl. Table S1a,b**)
Genes (57): GINS2, UHRF1, FANCG, PARP9, RPS27L, NPAS2, UBA7, FEN1, RAD51, CHAF1A, CLSPN, SHPRH, KIF22, RAD54L, HMGA2, H2AX, NABP1, FANCA, CDC14B, UBR5, CDK1, DTL, PTTG1, XPC, PMS1, FOXM1, LIG1, ISG15, TENT4A, BLM, UBE2T, RAD51AP1, RFC2, MCM8, BRCA1, PCLAF, CDC45, DTX3L, CINP, NSD2, CUL4B, TRIP13, MLH3, RNASEH2A, REV3L, ESCO2, GADD45A, CDCA5, EXO1, CHAF1B, PCNA, FANCI, HMGB2, POLE, POLQ, FIGN, HELB

Column: aging-10-101421-s002.xlsx-1d_Overlap_with_Gene_Age_data-Overlapping_genes_with_Gene_Age_list_downloaded_from_http_genomics_senescence_info_genes_human_html
Caption: in these cells, 8.5% (2,023) showed significant up- or down-regulation (5% false discovery rate) (**Suppl. Table S1a,b**)
Genes (57): CDK1, FEN1, HDAC1, EGR1, IGF2, IGFBP2, IL7R, LMNA, TFAP2A, RAD51, ESR1, SOCS2, TGFB1, IGF1, JUN, BUB1B, EEF1A1, HMGB2, STAT3, H2AX, SOD2, PTK2B, HELLS, PCNA, BDNF, FLT1, TOP2A, CDKN1A, PDGFRB, PPARGC1A, BRCA1, NCOR1, LMNB1, EPS8, RET, SERPINE1, BLM, CCN2, RECQL4, PPM1D, PTGS2, PIK3R1, AIFM1, FOXM1, A2M, MYC, PDGFRA, NRG1, EFEMP1, GSR, STAT5A, CCNA2, GCLC, E2F1, NOG, LEP, VEGFA
